Paper: PMC10671179
Gene lists read by software from the paper's tables and supplementary files (Rummagene). Names were converted to human gene symbols, whatever the organism studied; row order is not kept.

Column: gels-09-00860.nxml--Sample
Caption: by the BJH method, the low values of the surface area, as seen from **Table 2**  Textural properties of the coated fabricsCotton fabricD1D2D3D4D5D6D7D8D9
Genes (6): DIO3, DIO2, CENPX, UBA7, MAB21L3, ACKR2
